Gene lists read by software from the paper's tables and supplementary files (Rummagene). Names were converted to human gene symbols, whatever the organism studied; row order is not kept.

Genes (5): TNFSF10, MMP2, ACE, MMP9, CRP
Column: fncel-18-1480405.nxml-Table_1-Abbreviation

Paper: PMC11603360
